Paper: PMC8460124
Source: Rummagene, which extracts columns of genes from supplementary tables. Genes are given as human symbols even where the study used another organism, and not in the table's order.

Column: Table_4.xlsx-Sheet1-Unnamed_4
Caption: Click here for additional data file
Genes (59): ANKRD1, AQR, ARAP2, ARID4A, ATAD2B, BAZ1A, BBS10, BRIX1, CCL2, CDH5, CHRFAM7A, CHUK, CREBRF, CXCL1, CXCL11, CXCL2, DMC1, EPGN, F3, HAS2, HERC5, IFI44, IFIH1, IFNB1, IFNL1, IGFL1, IL1A, IRAK2, ISG15, KIF23, LIFR, MARCHF4, MT4, MYBL1, MYCBP2, NAMPT, NFKBIE, NHLRC2, NIPBL, NOC3L, NR1D1, NUP58, RBMS3, RGS2, RIGI, RO60, RSF1, SAA1, SAA2, SLITRK5, STAT1, TRARG1, TRIO, UGCG, UTP20, WDR75, YTHDC1, ZBTB11, ZFP92

Column: Table_4.xlsx-Sheet1-Unnamed_9
Caption: Click here for additional data file
Genes (67): ADM2, ALPP, ANKRD9, AOX1, AQP9, ATP10B, C15orf62, C1QTNF9, C2CD4C, CACNA2D4, CASTOR2, CCNI, CD22, CHAC1, CIMAP1C, CLDN7, CLIC2, COPZ2, CTH, CXCL6, CYGB, DLG4, DRD1, DUSP6, EHBP1L1, EPM2AIP1, FAM229A, FGFBP1, FZD10, GJA5, GPR153, GRAP, GSN, HCN4, ID1, KIR2DL1, KRABD2, KRTAP5-10, MASP1, MKNK2, MYCL, NATD1, NBPF6, OAZ2, OR10K1, OR52N4, PGAP1, PLEKHA6, RAB6B, RBP7, RFFL, RNF103, RTEL1, SESN2, SGCZ, SLC12A3, SLC2A4, SLC38A6, SPMIP2, TEX19, TGM6, TLR10, TMEM150A, TMEM52, ZC3H12D, ZNF28, ZNF500
